Paper: PMC6121016 (part 2 of 4)
Gene lists read by software from the paper's tables and supplementary files (Rummagene). Names were converted to human gene symbols, whatever the organism studied; row order is not kept.

Column: Table_1.XLS-TableS1_txt-Unnamed_4
Caption: genes with the largest correlations for each cancer type were shown in Supplementary Table **S1**  Click here for additional data file
Genes (936): ZNF417, ZNF740, TLR1, ITGAX, TSHZ2, ZSCAN23, DOK2, ZFP36L2, RNF125, CFD, MPEG1, MAPKAPK5, PRKCB, C1S, SYCE2, GAB3, MZB1, PARVG, STPG3, CLIC1, MCRS1, CD68, EEIG2, GRB2, PNMA3, ARPC5, TMEM260, ZNF3, COL8A2, SHF, RAB42, LST1, LYZ, ZEB2, CXCL12, SYT11, ZNF226, CCDC170, IL10, PTPRO, PDE2A, NUP37, BATF3, MSN, CLEC18B, TM2D3, TAP1, IFI44, EAPP, LILRB1, ZSCAN5A, GPSM3, RAB31, SELPLG, C1QA, RGL1, GIMAP5, LY6E, ZNF23, ZSCAN2, NGDN, ZNF846, NCKAP1L, PMP22, CXCL2, DYSF, ELMO1, STAB1, PYGL, TECR, PDCD1LG2, UBASH3A, DDX55, P2RY8, RAP2A, TGFA, CHST11, CEACAM4, RNASE2, RASSF2, MUC4, S100A16, SUN3, JAML, EPAS1, IL2RA, ADAM28, TAGLN2, IL21R, IL12RB1, CREG1, SLA, GLCCI1, TREML2, RBM23, PON2, RUNX3, LCP2, MOCS3, TRMO, SNX20, C2CD4B, SLC29A3, ZNF19, GAPT, VAT1, KIFC3, GPR132, WAS, UFC1, EMP1, GNA15, ZNF550, SCAND3, DTX4, PSAP, CSF2RB, TNFAIP2, DCANP1, ITGAL, ZNF79, SLC7A7, NRP1, ZNF230, PGBD4, CGAS, FAM89A, CRLF3, GGTA1, ACTR3, LILRB5, CARD16, HSFX2, MMP14, SIGLEC7, PSMD10, TARS3, WEE2, ZNF530, CRTAM, LAT2, CNGA1, TIMP2, MAGOHB, C6orf163, KRABD4, CTTNBP2, PLEKHG5, SPPL3, MAP4K4, CYRIA, MED29, ZNF182, CD300A, ANXA6, ZNF16, DHFR2, BCDIN3D, GIMAP7, IFNGR1, ARPC2, CXCR3, INF2, ZNF304, ASCL2, TACR2, TPM3, EHBP1L1, RASSF5, BORCS5, CD300C, PLAT, LRRC59, BGN, FOXP1, SRGN, LAS1L, DAPP1, SLC25A14, LYRM1, C4orf36, SOCS3, C1QTNF1, TAS1R3, BTN3A2, LHFPL6, ARAP3, GRAP2, ZNF419, HLA-DOA, AIM2, ZNF541, GGT5, SNX3, MLIP, ZMAT1, EFNA5, PLSCR4, TUBA1A, SLC35F6, RNASET2, CD1C, NAGK, KCNMB3, IL16, ZYX, ZNF780B, NEK6, C10orf105, GIMAP2, MSR1, TM4SF1, ARHGAP33, METTL3, CAP1, BTK, SHC1, NEURL2, CAPZA1, UBE3B, DGKA, LMNA, SUGP2, CEACAM21, MMRN2, FAM13A, CD2, ZNF708, C3AR1, GNGT2, NFATC1, TNFRSF8, C1QB, PARP2, AFAP1, ZNF177, COTL1, LSP1, SIGLEC9, LY86, FBLN5, CLEC4E, PLEK, GBGT1, PSTPIP1, CCL2, ASGR2, CCDC88C, ZNF763, GMFG, KLHDC1, AAAS, MDP1, COL18A1, DEF6, C1QC, MFNG, CALHM2, NECAP2, SLFN11, EIF4A1, HSD17B7, PLEKHO2, ADARB1, TYMP, THEMIS2, KLHL6, XAF1, PLEKHO1, MROH8, ADIPOR2, EGR3, ZNF26, CTTNBP2NL, HPCAL1, ZNF224, UBE2J1, MYD88, IFI30, HIVEP3, ZNF605, PALD1, LRP2BP, F2R, CAMK2N1, TMEM151A, TMEM176B, ZNF526, ZFP36, PIK3CD, CMTM3, SLC37A2, SLAMF6, TYROBP, ARID5A, PDLIM2, CD4, ZBED8, TUBGCP5, GRN, FPR1, ARHGDIB, ZNF84, DCAF16, RASGRP4, GLIPR1, SECTM1, CNRIP1, THRB, PLA2G6, PRKAG1, FAM186A, C11orf96, MECP2, CLEC4A, APBB1IP, TMEM31, KCNAB2, TMEM50A, ZNF445, SLIT3, ABI3, RCSD1, ZNF14, ZSCAN5B, ZNF345, RGS18, STX12, BTN2A2, LFNG, ENTPD1, PIEZO1, CSF2RA, RHOB, CYP2S1, ANKRD55, RNF149, TMEM71, SLCO2B1, LRRK1, ZSCAN32, ACACB, SLC9A9, RASA3, FAN1, FAM221A, ADGRE5, ZNF790, ZNF546, ARHGAP9, CCDC183, CLEC12A, SALL4, TRPV2, PDE4B, ZNF311, PELI1, ADAP2, CNTN1, ATP8B2, TMEM145, CPNE5, KCNJ5, SYNJ2, ZBTB49, ZNF136, WNT10A, TRAF5, VASH1, KCNA3, MLXIPL, SOX8, FUT7, TNFSF8, CYTH4, MTCP1, SPSB1, CARD11, ZNF273, PXDC1, ZNF490, LNP1, ASXL3, MILR1, NOD2, SUSD2, GP6, TMC6, CHST15, ARRDC5, NHLRC1, LYL1, DDX23, HEG1, ARHGAP15, TTLL9, APOL3, CD48, PKNOX2, TLR6, RPAP1, SEMA4C, CCND3, MTFMT, OAS2, DHX38, SPNS2, TLNRD1, ZMYM3, KATNIP, RALB, CD53, PLD2, GPBAR1, PGBD2, ASB7, METTL22, TLR7, EIF2AK1, ZNF175, H2AC11, ZNF747, TLR8, HLA-DRB1, ACVR2B, EPB41L2, DUSP3, IL27RA, BTN3A1, VWA1, CNPY3, STARD13, ZNF141, ZNF200, RNF31, SIRPB2, DUSP5, SIGLEC5, CD38, CAPS2, CCDC61, CALD1, APOBEC3C, RHOC, CBFA2T2, FRMD4B, MNDA, ZNF700, PLB1, DHRS9, NOTCH2, CORO1C, SIGLEC10, P2RY6, ZNF674, TLR10, CALHM6, NLRP3, ALDOA, RBM48, TTC5, TCF4, CLEC7A, ZNF862, MS4A4A, UBN2, H2BC18, PLK3, ADAMTS10, LILRA1, HSPA1L, CCDC88A, PLAU, IRAK3, TREM2, SART3, ZBED8L, ACTR2, TRMT44, TYW1, SH2D1A, CLEC18C, ATXN7L3B, ARRB1, BTN3A3, LILRA2, GNB4, AP4S1, CD3G, AJAP1, EVA1C, FLII, ZNF576, MYO1C, LILRB2, FERMT3, MAP4K1, PRDM1, JCHAIN, TEKTIP1, MYO1F, FRZB, CD93, HLA-DPB1, ICAM1, ADCY3, GBP4, FGL2, SIRPB1, DCHS1, C12orf76, CCR2, LILRA6, ZNF627, CIMAP1B, PIH1D1, HLA-DQA1, CASP10, TNFRSF1B, STK10, CRAMP1, PDGFB, DPEP2, ELAVL2, ADGRE2, ITFG2, SLC7A13, ZNF500, MLKL, MSH4, CSTA, ZNF843, TNFSF12, RASGRP2, PROCR, TRERF1, ZCCHC24, GIMAP1, KCNJ14, SGIP1, ENG, LRRD1, TAP2, SNAPC5, RSU1, CASS4, ZNF766, LRRC32, SWAP70, MEFV, CLIC2, MYO1G, SDCBP, KIF3C, CYBA, CD6, PLCB2, STARD8, PILRA, TMEM186, EMILIN1, RNF213, NPL, TNFSF13B, THAP9, GUCY1A1, SASH3, HLA-DOB, ZNF324, C3, GYS2, EBI3, MAPK12, PPP1R3F, GYPC, TMEM37, TIPE2, GSDME, MMP2, GPR65, RRAGB, POU6F1, PSD2, FGR, RAB1A, HFE, ZNF564, TPM4, ELOA2, SIGLEC14, WDFY1, LOC728392, AGPAT4, PCLO, SCAI, CARD9, IQCN, YWHAQ, ZNF566, WFIKKN1, PREX1, VSIR, MICAL1, SERPING1, CASP1, CD5, ZNF557, ORC5, TAMALIN, FCGR1A, CORIN, LIPT2, FXYD5, TMEM156, PHKA2, ZNF317, NLRP1, POU2F2, TNFAIP1, WBP2NL, SPN, IL4R, LRG1, GUCY1B1, HAUS5, DNAJC14, CP, HLA-DPA1, VMAC, RIN3, JCAD, RUBCNL, ZNF841, HLA-DMA, ZNF253, CDR2L, ARPC1B, GIMAP8, PODN, GIMAP4, CLIC4, HNRNPUL1, AIF1, IRF4, DET1, CD14, LILRB4, NFAM1, HLA-DMB, TNFRSF25, PTPRC, TASL, SHLD1, LGALS9, IGSF11, GNAI3, ZNF223, HLA-DQB1, C1orf162, KANSL2, NSDHL, LIPA, KIF19, HCLS1, NRBP1, ANKRD30A, ZNF547, HLA-A, PAN2, PCSK5, PPT1, FEZ1, ZNF394, ASAP1, EGFL7, ARIH2, TMEM253, ZSCAN30, GNAI2, ZNF266, FCER1G, ATG14, GTF2IRD2B, RASAL2, CFH, FMNL1, NUP42, ALOX5, ZNF653, JDP2, CD33, DOK1, IL1R1, FAM186B, VSIG4, CTLA4, LAPTM5, FILIP1L, STRC, SLC1A3, PPP1R9B, CD3E, SPNS3, SLC15A1, PEA15, PLTP, STAT3, FBXL22, PTGDS, PTAFR, LPAR6, CCR1, CD86, CEP170, ITGB2, ITGA4, CD84, ZKSCAN7, GBA2, ANP32A, BORCS8-MEF2B, WDR24, PLXND1, ZNF709, SAMSN1, SORBS3, ECT2L, CCL8, EVI2B, GBP5, ADGRE1, FAM78A, CYBB, L3MBTL1, FCGR2A, NXN, PITPNC1, HLA-DRA, TMEM119, SFRP1, PHLDB1, FAM120C, TMEM248, HHEX, DPYSL2, LTC4S, TM9SF4, BAIAP2, UQCC6, TMC8, GMIP, PRICKLE2, LCP1, TMEM176A, GBP1, CRISPLD2, SPATA25, ZNF563, FCGR3A, PPP1R18, TPMT, ZBP1, TSSK4, IRF5, CPED1, ZNF12, LYN, SIRPA, ZNF441, FRMD4A, ZNF416, ISG20, SGK1, SLC14A2, SIGLEC1, SH3RF3, ZNF506, LAIR1, CD302, BST1, FAM133B, BLMH, UNC13D, PYCARD, ARHGAP30, CD163, CDC42SE1, LILRA5, ZNF839, C1R, GPR179, LOXL3, DOCK11, CSF1R, BATF, LTB, ZSCAN25, ZNF658, ZSCAN21, SNAI1, CTSS, ABRACL, H4C16, CORO1A, TGFBI, CD300LF, PADI2, IL2RG, RYR1, NLRP12, TRMT10B, H3C6, CD3D, RAB29, PCBP1, MED6, MPZL1, SCIMP, DGKG, ZNF85, MS4A6A, CSF1, CCR5, VMO1, ARHGAP35, PIK3R5, DISC1, ARL4C, ZNF574, SERPINB9, CD300LB, CFTR, AXL, PTPN22, SH3BP5, RHOH, CERKL, KAT8, CD52, NRROS, NCF1, GAL3ST4, NCF4, ZNF101, SYNPO, GPR34, IKZF1, RAC2, GLMP, ZNF263, PFN1, IL33R, HSPG2, EVI2A, CD226, AKAP12, DUT, IRF8, RGS10, HAUS3, PDCD1, RNASE6, SENP8, FSCN1, MRC2, P2RX1, RGS19, VAV1, UBAP1L, NKAP, CD37, ALDH3B1, KCNK6, SIT1, INTU, SLAMF1, ZNF630, SAMHD1, CSF3R, ZNF620, GJB5, IL10RA, PVR, AEBP1, RNASE13, DOCK2, ITGAM, FPR3, ZNF558, ZNF665, VN1R1, PARN, PTPN7, USP7, AOAH, FLI1, LCK, MBIP, CD74, SYT17, SCPEP1, ZNRF3, ADAM20, MARVELD1, ZNF442, ADORA3, AIDA, VCAM1, C12orf43, GIMAP6, KIF26A, MASP2, ELAC1, ETS1, RASAL3, TRPM2, AMER1, STAT4, WDFY4, CD8A, KIF21B, GRIN3A, KDM8, ZNF543, DORIP1, CXCL16, EHD3, KDM2B, FAAP24, ZNF785, IGFBP4, MCL1, ZKSCAN2, WDR5B, IFI16, HLA-E

Column: Table_1.XLS-TableS1_txt-Unnamed_5
Caption: genes with the largest correlations for each cancer type were shown in Supplementary Table **S1**  Click here for additional data file
Genes (926): HIC2, SLAMF8, ZCCHC8, MYO3A, ATP23, CDKL3, LTB, MMP2, MPEG1, GLIS1, CDKL2, ASPA, OAS2, ARPC1B, CLCN6, HSD17B8, TIPE2, GLDN, MS4A6A, PDGFRA, TBXAS1, TTL, EMILIN2, SLC71A2, KIF21B, DRD4, CREB3L1, PIGV, PLCG2, GPR135, RFX5, CD82, MAPRE1, FAM216A, ACYP1, GRAP2, GPANK1, VNN2, SNX20, LEF1, PLEKHG6, NLRC3, UBASH3A, ZNF823, ZNF764, TRPM2, SELL, GKAP1, ZBP1, MOCOS, SUPT3H, GHDC, SCMH1, LY9, CD28, RIMS3, FBN2, NLRP14, PEX10, FCMR, ZDHHC3, SLAMF6, AOAH, HAPLN3, RRP36, GFI1, ELMO2, ETNK2, TLR8, CTSS, CD37, LHFPL3, SMOC1, MS4A4A, ZNF821, GIMAP2, FGF7, SP140, MRPS31, DAPP1, B4GAT1, PCBP1, ZNF768, ACTR1B, STK10, LAT2, ZNF250, TRANK1, TNK1, TLR10, ABHD12B, SLA2, PTGR2, MACROH2A1, CORO7, IFNLR1, GAB3, CFDP1, TAGAP, PCGF1, LYPD5, VMA22, AIF1, RANBP9, TARS3, TMEM198, NPTXR, PAQR8, PLEKHM1, CD209, GYG1, SAMD9, NPHP1, DGKA, MSL3, TPT1, RORC, ABRACL, SPATA6L, ARHGEF3, FOXP1, NFU1, PEG10, GLIPR2, C16orf54, DNM1, CIMIP6, FAM50B, RGS19, IL2RA, DNMT1, CPSF2, CDPF1, CDC42SE1, LGALS9, BBOF1, CHST11, IFI30, MIPOL1, TXNDC16, GBGT1, TNS4, CCDC80, SFTPD, GNAI2, TRNP1, DIP2C, PTPN7, BIN2, LAX1, PLB1, STAT1, DSE, LOXL3, LPAR1, PIK3R5, MEMO1, PSTPIP1, ZNRF3, RABL2A, KLHL32, MYO1G, CD226, PCED1B, LGI2, FZD2, CCDC170, MX2, HCK, CYTH1, TCF7, DNALI1, DOCK10, PACC1, UCN3, CCR7, ZNF230, SYK, GNA15, SEMA7A, USB1, ITGAL, FAAH, PREP, WDR35, RIBC1, ANTXR2, GPR171, UBE2A, FAM161A, TBX6, HAAO, NUP62CL, GPR68, DUSP4, SPECC1, LAPTM5, ZNF711, ABCA6, LDLRAP1, ARHGAP4, GRK3, CFL1, PARVG, SIGLEC10, RYR1, MKX, PTPRC, TIGIT, HOXC10, ZBED2, ITPR2, GRB2, HPS5, SVEP1, FBXL16, NADK, KLHL3, CYS1, UCP2, ZNF599, GET1, CIB4, CSF2RB, RAP2B, EVI2B, PELI3, PSD3, TARP, PLA2G2D, PIP4K2A, UST, NKD1, ADAM12, ARHGAP9, ABR, OSTF1, UNC119, GZMK, CD86, ADAP2, GAS7, EXOSC2, CD96, PALLD, DOCK2, UBAP1L, ZNF571, GTF2E1, ANKRA2, IKBKE, ANG, TRPC4AP, CCR5, CSF2RA, HLA-DOB, ADSS1, PER2, IL36R, SIGLEC7, FYB1, ANKS6, ITIH3, FAIM2, ACBD4, MCOLN2, PAGR1, HCN3, F13A1, MOK, SLC2A6, GNA12, TCEA3, GLYATL2, DUSP22, SLC28A1, IL18BP, ADGRG5, ITGAM, FMNL1, TRPV2, CARD11, STAP1, NCAPH2, GNB4, ATP8B2, ATP11A, EPHB2, BTK, SIDT1, CYBRD1, CXCL9, IL12RB1, ENO1, TMEM229B, TIGAR, CDNF, IMMP1L, GCNT1, RASAL3, CNBD2, YWHAB, ZNF830, ARHGEF33, SASH3, NUDT15, STK17A, POLI, CLBA1, CYTIP, DPYD, DUSP11, MORN1, PSME4, LILRB1, EPS8L2, ARHGAP30, FERMT3, ADAM19, WIPF1, FGD3, ABHD1, TEKT2, VPS11, ZNF554, STK26, WAS, LSM14A, XPO6, IGF1, C1QB, MFNG, KLHL6, ADCY7, NCF4, CES3, NLRC5, CD14, TIPE3, EMB, RCBTB2, HS1BP3, ESD, PEBP1, ARHGDIB, POLR2C, CD180, FN1, WDR74, APOL4, AAMDC, RETREG2, GCH1, PPIC, CD53, DEF6, PSMD1, CDK20, ZNF433, DNAH6, ZNF519, OSGEPL1, NUP210, PLA2G4A, GDE1, RBMX, MAP4K2, HTR2B, FAM13A, CSF1R, CCDC89, ALDH1L2, CREB5, POU2AF3, ST8SIA1, IRF2, ZBED8, GTF2IRD2B, MICALL1, CMBL, CEACAM21, PRR5L, LAMB3, IFT88, PHKA2, ACP1, FGD2, SIRT3, COL4A3, VAV1, ICOS, LMAN2L, PALD1, SIT1, ARSK, KPNA1, BARX2, KBTBD8, LRRC49, CD4, ZNF84, C11orf71, UBE2D1, CLDN3, ARPC2, POU3F3, NIBAN1, MORN4, KCTD12, MED29, TENM1, STK17B, GLIPR1, ZNF33B, TPST2, ARHGAP42, LRRC23, ANO7, CD163, CYP1B1, ZNF630, ST6GAL1, IQUB, MTERF2, MNDA, C1S, HMGA1, YBEY, CD247, LRP8, PRELP, PLEKHO2, TESPA1, VHL, THRA, CATSPERG, CD302, CLEC10A, EID2B, TPRG1, SV2B, MYO1F, NTN4, DCANP1, CYBB, ITGB2, STX6, PPP1R13L, TMEM164, FCGR3A, MZB1, PTGER4, MAN2B1, CD3E, NEXN, SFR1, TNFRSF17, TMEM154, SPRYD7, CD79A, IL21R, MAFB, PRSS27, IL16, CMTM6, LAIR1, CCSAP, NRXN2, ARPC5, SAMHD1, STRIP2, METAP1D, SMAP2, FLRT2, SH3KBP1, GTF2IRD1, PIGP, SCML4, ELOVL5, THAP12, UBLCP1, CXCR6, LSP1, CCL5, ZC2HC1C, PDE3B, CD48, IFT140, HCST, NCKAP1L, FRA10AC1, FANCL, SH3YL1, C17orf107, VSIG4, TMEM107, CD2, RFX2, MUC4, MAN1C1, JAML, SELPLG, HPCAL1, EMX2, PRDM1, MPI, UBP1, MYCBP, SLC38A12, EML5, CD33, CCNB1IP1, SLCO2B1, ZCCHC24, OLFML3, AKNA, KCNN4, SH3BP1, S1PR2, CYTH4, HOOK1, USP27X, LIMK1, WDFY4, EVI2A, MATCAP2, NCF1, CAP1, DRC4, FUT7, STKLD1, SIRPG, ABCG5, FCRL5, PMM1, ME1, YAE1, KLRK1, C7, MAGIX, TM6SF1, ETV5, CDV3, ZNF324B, DARS1, KCNMB1, PHLDB3, SCGB1D2, RNASE6, TMCO6, CAPZB, RAB31, P2RY10, PREX1, ARL11, PPM1H, CCL19, CELF2, GBP5, HIVEP3, GREM1, TMEM119, SH2D1A, ZFYVE19, EFCAB6, PPP1R3G, FOLR2, PNMA6A, SIRPB2, LAP3, RPL22, FBXO17, CFAP69, NINJ2, SLA, RUNDC3B, BASP1, DZIP1L, PRKCB, NALCN, TMEM86A, RELT, AGBL3, ATP2A3, DRC3, ADA2, ZNF214, PCNX3, SERPINF1, PTPRCAP, WDR82, SLC9A1, CEP41, PLEK, DYNC2I2, MCTP1, RADX, TIMP2, FCRLB, ARHGAP15, CFAP36, DYNC2LI1, PFKFB2, RIPK3, RFTN1, CST3, KPNA2, IL10RA, LAT, CRTAM, HSD11B1, GEMIN8, IL2RB, TACC3, BTLA, RAB35, HTRA2, SAMSN1, TRAPPC10, MLXIPL, TMC8, HPCA, GZMA, LCP1, PDE9A, SAMD9L, WDR54, CALHM2, VAT1, ATG7, JCHAIN, TYROBP, AMIGO2, E2F3, CYLD, CD69, VPS37D, SLC25A23, PRPSAP2, CD38, SPCS3, AMDHD1, CD5, THUMPD2, USH1C, THEMIS, MICAL3, SPATA33, SIGLEC1, LITAF, CEP72, SIPA1, ZNF491, CCRL2, PIK3CG, TMC6, MAPK8IP1, KCNK7, NXPE3, ARRB2, PDK2, FAM78A, IRF4, SPN, ENDOV, MYEF2, TSEN15, TCP10L, CCDC69, INPP4A, CASP3, ZNF747, PATZ1, CFAP91, PIK3CD, ACSL5, MEI1, STAT5A, METTL27, FCGR1A, CREB3L4, LILRB4, MOXD1, TTC23L, DOK2, LCP2, FMOD, MRNIP, WBP1, POLG2, KCNK6, SYF2, CD200R1, ENOX2, C1QL4, FUZ, TNFSF13B, NOD2, PAAF1, SPPL2C, LDAF1, ZNF69, HENMT1, CNNM3, HYI, HIRIP3, ST3GAL6, MXI1, PIH1D2, ASPHD2, ZNF385A, DBN1, ERBB2, CFAP68, HCLS1, ZNF615, WDR1, RAB39B, CGREF1, MAPT, CD27, FCGR2A, KIF12, MAP4K1, ADGRD1, SEC24D, CNN2, LYN, MYH7B, CR2, GNAO1, BCL11B, GAL3ST4, ITPRIPL2, LTBP2, PPP6R1, DRC5, CD3G, UBE3D, NELL2, TLR2, LRRC75B, ACAP1, QRFPR, RBM4B, CFAP52, PDCD1LG2, PARP9, CFH, HOPX, ZNF101, JAK2, GPR18, MFSD1, RAB40B, NFAM1, FAP, AP4E1, MS4A7, CCL21, IGFLR1, CD44, RCSD1, CORO1A, SH3BGRL, HEATR3, IL2RG, APOL6, CYB5D1, LILRB2, C1orf115, ANKK1, TNFRSF13B, ANOS1, C19orf44, RUBCNL, LCK, DPP3, LRRC36, MTMR11, NUP93, ATP2B2, KCNA3, GPR179, ERC2, ZNF181, UBE2F, RTKN, C1QC, CMKLR1, CCDC136, SMYD5, FAM219B, ODAD4, TRAT1, CIITA, TPM4, PLEKHO1, RAB43, BCAT1, ITK, ADM, FCRLA, ARHGAP32, APBA2, IGSF6, PTK2B, DIPK1A, CD3D, PBX3, PPIL6, ZNF566, CD6, NAV3, IRF8, ANKRD22, MAP7D1, CCS, ETV6, PLCB2, CYRIB, DST, CDHR3, NUP35, SLAMF7, DNAI7, CCL28, GPSM3, CD52, ADAMDEC1, STIMATE, MS4A1, CRB3, FCER1G, PLXNA1, CD8A, RSL1D1, AP1B1, CARMIL2, PCSK7, TTC32, RHOH, INPP5D, MRC2, SLC15A3, C1QA, CXCR3, C2, CHFR, ZNF831, SLAMF1, REEP4, MVB12B, HVCN1, C1R, DPH6, FNBP1, CARD6, LIMD2, UBA6, COQ2, CD19, DNAH7, ARHGEF6, TBC1D10C, TNFRSF1B, POU2AF1, ADGRE2, TRAF3IP3, BFSP2, CCR1, DOK3, HLF, SGCE, IFT81, ANKRD44, TRIP10, CCL11, DSCAML1, PI4K2A, EEIG1, TSLIG3C, ANKAR, IKZF1, ARHGEF4, LUM, KRABD3, CORT, CSK, ARHGAP44, RNASE4, CCDC122, ERAS, ARHGAP45, ALKBH2, CCR2, ASB2, GMIP, LY96, ACTR3B, IQCC, ARHGEF11, ACP6, AFG2B, RASSF5, SNAP23, MYO9B, RAC2, ZNF232, BCL2L14, SPATA31G1, TLE4, SPI1, LRRC66, PARP16, ZNF395, ATP8B4, ISLR, GPC3, GPR65, CRLF3, ITGA4, POU2F2, HOXA4, PHC1, KYNU

Column: Table_1.XLS-TableS1_txt-Unnamed_6
Caption: genes with the largest correlations for each cancer type were shown in Supplementary Table **S1**  Click here for additional data file
Genes (920): GFRA2, TPST2, PECAM1, RFTN1, DYNC2LI1, IMPG1, GPR171, FERMT3, LCP1, SATB2, UPK1B, CD48, ZNF785, SPIB, PDCD1LG2, ASB2, TRAT1, CLIC2, CCL13, NETO2, FMO3, WDR93, DRD4, CACNB2, CFAP69, KLHL5, ARHGAP15, GGT5, ADGRE2, ADAMTS4, ST8SIA4, RGCC, PRRX1, YWHAE, NEURL1B, SAMD13, CCDC69, RAB36, ADGRL4, KCNH8, PCED1B, NUDT13, RFLNA, DNAI1, TAF6, ANKRD35, PPP3R1, THY1, CORO6, SFRP1, FCRLA, SPATA4, AP1S2, ZKSCAN7, SH2D1A, HVCN1, DOK2, TSGA10, MGAT3, SBK1, IKZF3, ADAM23, LINGO1, ADIPOR1, TAGLN, CD80, NAPEPLD, PLEKHH1, TSPAN5, ENKD1, MST1, ZNF214, GAS7, LILRB2, PRDM16, ITGA5, MAPK15, AOAH, EMCN, GIMAP4, CD34, HCLS1, CD27, WDR90, LAMB1, COL15A1, KYNU, PCSK4, EPN2, KCTD19, NINJ2, LRGUK, PRR16, CRPPA, MICALL1, APOL4, NOS3, CCDC148, LRRC32, TPK1, BBOF1, FGD3, ZNF334, A2M, DOC2A, BRSK1, GIPC3, CFAP119, STING1, GIMAP1, TMTC1, SRPX2, GRM5, SRPX, GJC1, DOC2B, EPS8L2, CACNA2D2, GNG2, LCP2, OSTM1, TIGD4, RAB27A, CPNE5, IGFBP5, CDH5, ABCG5, COL5A3, CD82, PCDH18, STPG3, BST2, PTGDS, PLAAT3, DIO3, NOTCH3, SEMA7A, TRIM66, EEIG1, DKK2, ARAP3, C1S, UNC5B, LRRC36, BBS4, VGLL3, C7orf57, CCDC191, SUCNR1, KCNMB1, CD79A, OMD, HLX, TMEM107, GASK1B, PLAC9, CYTIP, FCGR2A, TCF4, CCL11, IRAK3, PRSS23, CALHM5, SLC7A8, DACT3, NR2F1, STK17B, PTGER4, PLPP1, LIAT1, SPEF1, FPR3, PLEKHO2, NGF, DRC4, SLC44A4, ERG, DALRD3, DYNC1I1, DIPK1A, CD163L1, L3MBTL1, SLC43A1, DAAM2, TES, CD6, PDLIM2, C3orf70, CYRIB, LRRC10B, CNRIP1, CDK10, CD7, ZCCHC14, MEAK7, EYA4, VPS37D, RAB40A, PRELP, CMKLR1, DZANK1, OR2A1, CXCL9, CD79B, P2RY10, SAXO2, LRRC56, OLFML1, ROBO4, MMRN2, LHFPL6, GRAMD1B, SEC16B, ZNF596, ENTPD2, SLAMF1, DRC7, FARP1, OR51E1, FAP, COL5A1, PIM2, PDGFB, SCNN1B, CREB3L1, YPEL1, EFEMP1, SIX1, ASRGL1, CD96, IFT140, CCN4, SCHIP1, MIS12, ELN, CCR7, GPR62, MGP, RGS5, MAMDC4, C1orf54, GIMAP8, CXCL12, SURF4, AK8, THEMIS, GPR4, ABCD2, P2RY8, CLBA1, TSSK3, SCEL, PODXL, ASAP1, ATG14, CCDC57, DNAAF1, HOPX, PYGM, STON2, IL16, DNALI1, CD28, SAE1, CCSAP, GZMM, CCDC40, CTLA4, EBF1, TMEM200C, ECSCR, DNAAF11, PSMC3IP, IKZF1, HLA-DMA, ENG, CD302, LYN, TIGIT, SH3KBP1, ST8SIA1, CD4, EMILIN1, RIPK2, GIMAP5, ARL11, GBP1, MROH8, PLCG2, SOX18, EVI2A, PTPN22, ALDH1L2, EGFL7, GLUD1, GJD3, EPHA3, MMP2, EBF2, HLA-DQA1, AIM2, EVPL, RNF32, JAKMIP1, STK40, NYAP1, MYLK, OAS2, CREB5, FAM227A, TEKT2, S1PR1, ART4, DMTF1, AFAP1L2, LRRC8C, MFGE8, PROCA1, IL10RA, ZNF775, CSRP1, CHST2, ZNF19, GATAD1, CEP70, CNN1, IL2RB, WSCD2, BIN1, GLT8D2, PPP1R16A, CD200R1, FAIM, SP140, CD209, CD40LG, MGAT1, MUCL3, COL6A3, LTBP2, CHL1, TEK, NSUN6, CST7, RBPMS, CD8A, ADORA2A, ODAD4, RABL2A, ADGRA2, DYSF, CCL14, IL2RG, LAG3, P4HA3, ACTC1, HHEX, NRROS, SLC9C1, CYSLTR1, EOMES, CD8B, LGI2, LAMP3, EMB, ELL2, GTF2IRD2, UAP1, COL1A1, FLT1, CFAP43, GZMB, SPAG8, PPP1R14A, AGBL2, DRC2, MTHFD2, BHLHE22, SPATA12, CFAP52, CD3E, ADAMTS13, ADAM19, TSPAN7, PI16, TIE1, GPC2, TSNAXIP1, PDE4B, PRKCH, TSPAN2, NTF3, FN1, FEZ1, PDGFRA, CD3D, DNAAF3, ADGRF5, POU5F1B, DACT2, FOXC1, CTXN2, IGFBP6, AGAP2, PTPRB, CCDC3, EVI2B, REM2, MORN5, C6orf52, XBP1, SELENOP, HLA-DRB1, FOXS1, PAX2, PCDH12, CD3G, LDLRAD4, GALNT2, HOXA3, GSTM5, LEF1, SLIT3, AVPR2, RAMP3, FCMR, TUBE1, DOCK2, S1PR5, KCNE4, ST3GAL2, EVPLL, SSH2, POLG2, PLN, GRAP, PIH1D2, C20orf96, CXCR5, LY9, POSTN, RASGRP2, LRP2BP, NFASC, GIMAP6, BASP1, KANSL1L, DCN, FBXO15, RCSD1, APOL3, PGR, ABRA, AKAP5, TRMT10B, CCM2L, C16orf54, PLVAP, KIAA0753, CSPG4, PLS3, FANK1, RAPGEF4, HOXC4, RASAL3, WNT10A, WDR27, GJA4, NOTCH4, CYGB, IL21R, IL15RA, LUM, IRF4, SEPSECS, NKG7, CDKL2, YARS1, SH2D3C, LCA5L, ADH1B, TBX6, STK26, TMEM255B, IFITM1, FAIM2, RIBC1, C7, PKDREJ, CLEC2B, SNX20, RXRA, DIPK2B, PIP4K2A, VSTM2L, CFAP53, C9orf43, SH2B1, ZNF3, CCDC30, MOK, PLXDC1, SYNPO, DNAL1, STK10, FMNL3, EPSTI1, HECA, RASGRF2, C2, IFT122, ADGRA3, EGFLAM, ADCY4, FNTB, SYNPO2, TMEM139, CA14, TTC21A, ACTA2, CCL21, LHFPL3, CCDC183, LTA, LZTS1, PIGL, ETS1, DNAH7, PLXND1, BLNK, UCP2, CCDC198, CYRIA, ARPP21, MRC1, CCL28, CD53, TNFRSF1B, ANGPT1, TMEM26, MYO5A, OXR1, ERBB2, MX2, ITGAL, NELL2, DUSP2, RELT, ARHGAP30, MTERF2, WDR19, MPEG1, CA3, PAX5, IQCH, ATP1B3, SRGN, CDH13, CLIP4, HEYL, EDNRA, NCKAP1L, PDE1A, RASL11B, STKLD1, UBD, CIMIP2A, PNOC, PRRT2, PTPRC, TGFB1I1, COL5A2, SH3BGRL, FST, LCK, GMFG, SH2B3, LY96, COL16A1, DPT, ITGBL1, HTR2B, CDH11, ZNF396, ARHGAP25, FBXO24, NGFR, JCAD, PARM1, ZC3H6, FCRL2, PAN2, CCR4, CYBRD1, ITGA11, CXCL11, SH2D2A, XCL1, LRRK2, SLC5A2, ZMYND10, NES, C1QTNF7, HNF1B, SIRPG, GRK5, ICOS, EFCAB6, GNA14, APLNR, IRX5, DCST2, SVEP1, CHST1, AMIGO2, DNM1, CD93, PREX1, ASPN, GIMAP7, SNAI2, ILRUN, KIF21B, PTGER3, GNAO1, MMP15, CYB5D1, ANXA6, INMT, LMNTD2, SPN, FHL5, TBXA2R, IGSF5, PYHIN1, POU2AF3, HLA-E, LMOD1, SELE, RSPO3, CCL19, PDGFRB, SH3BP5, CIITA, CIMIP6, ID4, RHEX, CNTN4, ZNF443, SMOC2, JCHAIN, CCDC80, FANCC, ZNF599, TTLL9, GBP5, CD248, NEK11, HEPH, CREB3L4, TTC23L, NRP2, DES, TBXAS1, LDB2, GPR174, TRPC4, NEK8, GDF9, CATSPERE, CCL4, STX11, SELENOM, ITGA4, CSF2RB, WARS1, RASSF5, DRC3, PCDH17, POU2AF1, IL12RB1, IQCC, SEMA6B, TMEM204, TNFRSF13B, AMPD1, CYYR1, HLA-DOA, MCTP1, GATA3, TMEM267, SELP, IRAG1, CLEC14A, LGI4, FOXD1, CXCR6, KLHDC2, OLFML3, CXCR4, SYNE3, ITK, BCL6B, ELMO1, KLRK1, RASGRP3, RS1, DDR2, SASH3, PLEK, SIT1, LEKR1, EPAS1, RASD2, CD38, PPP2R2B, KCNN3, SLC22A23, PRF1, CPXM2, SPATA25, C11orf65, MATCAP1, BIVM, GBP4, CXCR3, GZMA, NLRP1, FLI1, CXCL10, CACNA1C, HOXD11, SPATA33, KDR, FRZB, GGTA1, CRTAM, FCRL3, LBX2, CEACAM1, CCR2, ZBED8L, ADAMTSL1, RGS16, RHOH, CFAP70, ZCCHC24, IQUB, PID1, SPEF2, SOD2, ZNF521, PLEKHH2, GZMK, HIC1, COL14A1, NUAK1, LRTOMT, CALHM6, CFAP157, TBCK, C1QTNF2, TNFSF13B, OSTF1, DYNC2I1, PRKCB, MNDA, AOC3, ZNF831, DUSP7, CTSC, WIPF1, EFHD2, NOCT, ZNF23, ASTN2, NPHP1, ZNF69, DNAI7, TRPV2, ABHD11, ARHGEF15, NME9, APCDD1L, GPR68, ZNF497, MYH11, F2R, NEBL, KIF19, CHST11, CLCN2, TMEM119, FAM110D, SELL, TRIM74, SKIDA1, CXCL13, TNFAIP3, CD5, GCNT1, ADCY3, TIMP3, C17orf100, ISLR, UBASH3A, TLDC2, PJVK, GJA5, FLOT2, DOCK10, CYP27C1, HMGB3, TMEM253, FLRT2, STRA6, SLC9A9, EFCAB12, IRX3, UST, RFLNB, HGFAC, ZFP2, SERPINE1, PPP1R26, RNASE1, SLAMF6, HSD11B1, WNT5A, SLAMF7, COL3A1, CRLS1, CLDN3, CTSW, EPX, MEF2C, EXOC3L2, SMAP2, FCRL5, MS4A1, MYCT1, RNF125, ZNF287, RAD51AP2, CCL8, SERINC4, DPYSL3, BATF, STEAP4, ZFP90, HGF, PLXNB1, SNAI1, ROR2, PRDM1, AGAP5, LNP1, RUNX3, NSUN7, CCL5, ME1, TOX2, FASLG, SPATA17, FCGR3A, AGPAT4, CASQ2, P2RY14, CCR8, LYG1, SLC16A1, DAPP1, PDE2A, USP43, MTCL3, MKS1, COBL, TMEM169, CALHM2, INCA1, CDH3, NOXRED1, S1PR4, AKNA, MAN1C1, CD2, ZNF469, MYO1G, MEOX1, SPARCL1, TMEM158, PRDM8, TBC1D2B, APOLD1, PTGIR, MZB1, C11orf96, PRR5L, FYB1, DUSP4, MDH1B, NRN1, SEMA3G, TINAGL1, CBR3, ITM2A, HLA-DPA1, GLI2, HSPA12B, GPR18, HLA-DRA, CD247, MEX3A, ZNF594, CIMIP5, JAM2, CCR5, DRC10, HSBP1, SERP1

Column: Table_1.XLS-TableS1_txt-Unnamed_7
Caption: genes with the largest correlations for each cancer type were shown in Supplementary Table **S1**  Click here for additional data file
Genes (922): HAPLN3, CLEC10A, APOBEC3C, CALHM2, CDR2L, HCN3, MOXD1, ZSCAN21, ALG10, EMB, MAP1B, UBAP1L, FKBP10, PTGIR, SPON1, EHD3, SLC7A7, SLC8A1, FRZB, CCDC121, STKLD1, CILP2, SWT1, FBLN2, ZNF573, ENG, GPBAR1, TUBA1A, ATP2A3, IFITM1, PLAC8, COL14A1, OMD, GPR68, ZEB2, FSCN1, ARHGAP23, FMNL1, TMEM200A, LXN, GDF9, PLD4, DUSP4, BNC2, IQCC, SEMA4D, GPSM3, TAX1BP3, PFKP, SLC7A8, TIMP2, ABI3BP, SKIDA1, PLEKHA2, SPINT2, AEBP1, ASTE1, PCBP3, GBGT1, NTRK2, FBXO48, NLRC3, VMAC, PRICKLE1, CD3E, SLC25A36, SDC3, FYB1, ADGRA2, DOCK2, F3, HLA-DQB1, DCST2, PODN, ENO2, CPXM2, ADGRE2, MXRA8, SHISAL1, MSRB3, IL12RB1, RGS2, TESPA1, TIPE2, FXYD5, IFI16, CCDC80, MAP3K6, PHLDB1, MEDAG, DOK3, SCAI, TCF4, VAV1, CD248, ZNF30, COL6A3, GPATCH1, EFEMP2, HDGFL3, PLA2G4A, GPR132, XYLT1, LRRC46, PTPN13, CCL22, FCGR3A, ABCC1, STAB1, PTPRC, MAP9, OSBPL5, GPX8, POLG2, CHST3, RAB3IL1, AQP1, WDFY4, EVI2A, CXCR6, CD163, ID4, IKZF1, MS4A7, SYK, CCDC8, HLA-DQA1, GNA15, CDHR3, FBXO24, ZNF836, AGAP5, MMP2, LEPROTL1, CCL2, GAB3, GIMAP4, DGKA, HDAC7, CRIP1, TMEM132E, ZAP70, LDAF1, SEMA3C, CHST11, RBMS2, ADA2, OLFM1, ETV6, NFATC1, PMEPA1, THEMIS2, RIPOR1, CTSK, EVI2B, SPN, IL18, AKR1B1, SH3BGRL, PDLIM7, SVEP1, LOXL1, LUM, RUBCNL, FCER1G, NOTCH3, EMILIN1, PHF7, CMTM3, HAVCR2, IL10RA, CARD11, TAGLN, USP6, PCSK4, BIN2, LRRK1, BCL2, ZNF527, CCR1, PIK3CD, PTGIS, ATP10A, MFNG, MYOF, HLA-DRA, PGBD4, ARAP3, PIP4K2A, FCRL5, EPHA3, PREX1, LGI2, GATA3, IGFBP5, IL7R, GIMAP1, MYO1F, SH2D2A, FERMT3, C5AR1, HLA-DPA1, UBASH3B, SOCS3, SULF1, MEIS3, CLIP3, CLIC6, TIMP1, SIGLEC10, CD53, EMP3, C21orf58, HTRA3, LRRC25, ITGAX, CREB3L4, ARHGAP30, OLFML3, PRSS23, COTL1, SIGLEC9, FUT8, IGFBP7, APLNR, LAIR1, IRF4, LRRN3, FLNA, MLXIPL, CSF1R, HLA-DMB, PRDM1, TTC32, TAGAP, IGF1R, P2RX1, C1orf162, PIK3R5, TSPYL5, COL10A1, SYCE2, FAP, CPXM1, MS4A6A, OSBPL10, SOD3, ASAH1, ITPR3, THBS1, ZSCAN22, GLIPR2, LCK, NRL, RFESD, LRRC4C, MAP3K12, PRELID2, LY86, ITGA3, DAPP1, SYDE1, PML, HGF, FLRT2, VIM, CD6, SIRPB2, PRELP, ZNF491, CREB3L1, ZBTB3, HEYL, PDGFRA, LCP1, SPART, INTS6L, GPR65, PTGDS, TMEM253, SELPLG, LDHB, GAPT, FGL2, RCAN2, KCNN4, ITGA11, CCDC15, C1QTNF1, NCKAP1L, INMT, C1QTNF7, FBN1, CD300A, ANOS1, SPOCK2, TLR7, ZNF212, ZNF571, FLI1, TSSK6, SLIT3, DOCK10, GABBR1, GPANK1, PFKFB3, IL2RB, RSPO3, CD44, GZMK, PROCR, RASSF2, STRA6, RIPK3, LYL1, GLI2, CRISPLD2, F2R, MARVELD1, MSC, HSPA1L, AFAP1, NAV1, CD4, CNNM3, TSPAN2, NIBAN1, MGP, MOCS3, CXCL12, JAM3, FAM161A, JCHAIN, EPHB3, ST8SIA4, NLRP3, CD96, CLEC7A, SUSD5, MEF2C, ARHGAP31, ITK, NCF2, CDH11, CYTIP, PDE1A, FOXF1, CTHRC1, CCR7, ADCY7, LOXL3, CD86, DACT3, VSIR, YBX3, FAM78A, JUNB, ARHGAP9, HOXB4, TMEM169, S100A11, SLC9A1, EMILIN2, SLC15A3, ARHGEF6, VASH1, GMFG, PTGER2, DACT1, PLCB2, LHFPL6, DOK1, ANTXR1, ZNF599, S100A6, NFAM1, STX11, RGS18, PRKCH, GIN1, C1orf74, IQCH, EFEMP1, ISLR, COL8A2, APOBR, ALOX5, CD68, EHD2, PTPN7, AKNA, THY1, GMIP, MS4A4A, MNDA, SLC6A6, GNB4, ALOX5AP, FAIM2, FCMR, NRROS, MSMP, DCHS1, IGSF9B, CCN5, IL18BP, CD93, HDAC9, TADA2A, NXPE3, NCF1, C1QB, GLT8D2, TLR8, ARHGAP45, CCL21, TCEANC, ZNF19, SLA, ADAM12, TFEC, RCSD1, IL16, LPAR5, EGR3, C14orf93, STING1, BCL11B, SFXN3, MAP1A, FPR1, ANXA1, RASA3, KLHL6, ELF4, LAT2, LAPTM5, CHD3, ARMCX2, HAS1, FGD2, SH2D3C, TSHZ3, ADAMDEC1, MZB1, SUV39H1, SPARC, TPM4, FAM43B, IMMP1L, DUSP5, SFR1, VSIG4, PRMT2, AXL, CXCR4, SRGN, PLPP4, FHOD1, CXCL6, ARL17A, TNXB, ATP23, CCND2, DOCK8, ST6GAL2, COL6A1, LILRB1, CD8A, LCP2, TRPV2, LRRC8C, CXCL14, TMEM79, RGS10, TENM4, STMN3, COL16A1, CIITA, CELF2, SPDYE6, PRDM8, ADGRE5, ZNF396, WIPF1, LAMA2, GSN, ZNF572, GALNT7, CD52, STK17B, LILRB4, DMAC2L, MMP28, NEXN, LPAR1, ITGA9, IRAG1, ODF2L, GCSAM, PNMA2, RADX, GFPT2, TNC, MYO1G, EMP1, LILRB2, GNG2, CSF2RB, PTPRCAP, LST1, DPEP2, PLEKHB2, TIGD6, METTL25B, BACE2, TBXAS1, CPNE5, CD2, GPNMB, HK1, PRKCQ, FGFR1, LAMB1, CD74, MFAP2, SERPINB9, DEF6, ZNF214, PSTPIP1, AMPD3, DCLK1, SPRED1, SULF2, LTBP4, ACAP1, SRRM5, LFNG, FHL2, CCBE1, RASAL3, ZNF546, GLIPR1, ADAMTS3, RALGDS, OTULINL, HNF1A, P2RY13, JAG1, PTGER4, ADAP2, MRC2, NTM, SIGLEC7, NPDC1, SLAMF1, PBX4, CSF1, HSPB2, FSTL1, LTB, ITGB2, HAND2, FMNL3, UBASH3A, NIBAN2, CYTH4, CD37, SAMD9L, EFNA5, WNT10A, OSGEPL1, HCLS1, CADM3, ADAMTS1, PRKAR2B, LSP1, SIGLEC8, COL4A1, SRPX, CCN2, DNAAF8, GBP5, NHS, SRPX2, GAS7, ZKSCAN4, PLAUR, HLA-DOA, IRAK3, IL2RG, PCDH7, THBD, MYH7B, C7, PKDREJ, LYN, CORO1A, SLFN11, TGFB1, CCL11, PMP22, HLA-DPB1, CD48, HVCN1, MFAP4, P2RY6, RUNX3, CYBA, GIMAP7, TNFRSF8, CCDC3, STK10, VCAN, AIF1, ADRA2A, KLF2, SSPN, ZC3H10, ACVRL1, POLR3F, MYH11, STMN2, CHST2, PTPRE, ADAM19, SCML2, DENND3, CASP4, COL3A1, FOXL1, ARPC2, SFRP4, SMIM8, ZBED8, LY9, SLC44A2, SEL1L3, CNRIP1, IQGAP1, TMC8, CSF3R, FZD2, PLAU, ZNF17, ECM1, ACKR1, FRS3, CAVIN1, CD69, HSPG2, HEG1, HYKK, FBXO4, ARHGEF25, CYBB, CLMP, GEM, GALNT17, PECAM1, SSC5D, HLA-DQB2, EGR2, PPP1R18, ZMYND10, GUCY1A1, WDR5B, SYTL1, COL11A1, SASH3, PLEKHO2, RAB31, PACS1, ADAM28, PRKCB, CTBP2, FNDC1, HOXB2, C1QC, ZNF782, NGFR, LGALS9, HAS2, MAP7D1, JHY, TMC6, COL1A1, LAMP5, FCGR1A, ACTA2, ABR, ARHGAP15, ZNF565, MTHFD2, ZNF383, IL21R, PRKX, JAK3, GSTP1, CCDC88B, GPR183, RGS1, PLEKHO1, SLC9A9, CTTNBP2NL, TNFSF13B, UCP2, UAP1L1, FOXA2, INPP5D, HLA-DMA, SPATA25, SLAMF6, FPR3, ORAI2, ARHGEF3, ABI3, SPI1, LAMA1, ZBED8L, PABIR3, AOAH, CCR5, CACNA1C, FCGR2A, SAMSN1, ASB2, MSN, ETS1, DOK2, HACD4, CLEC2B, ASPN, POSTN, GAS1, BHLHE22, COL1A2, ITPKB, PPP1R3E, PJVK, RFLNA, C10orf95, ZNF324B, ADCY3, EPB41L3, ZNF497, PDPN, ZNF442, SLAMF8, CCL5, PTGS1, PCYT2, PLTP, MFGE8, ARHGAP25, COL4A2, PTGS2, CERCAM, FAN1, RNF32, SH3BGRL3, C3AR1, PDGFRB, HLA-DRB1, SYNPO2, RHOH, C1QA, NEGR1, COL6A2, ARHGEF17, SMOC2, SYTL3, MCOLN2, LBH, KCTD12, ARL4C, RUNX2, COL12A1, PARP2, PDZRN3, ZNF620, KIAA1328, GIMAP8, HEPH, TMEM119, CCDC142, SATL1, SNAI1, ZNF619, PARVG, ARPC1B, APOBEC3G, ANKAR, FIBIN, MPEG1, PTPN22, ZNF575, BASP1, ZNF443, CARD9, ZNF225, SLC24A3, ALDH1L2, CRACD, GKAP1, LRRC32, S100A4, WNT2, CD5, PLEKHG5, ZNF2, PAM, RAC2, ZNF774, COL5A1, DAB2, TOR4A, TMEM71, FMOD, LTBP2, CDCP1, KCNK6, LPXN, FGR, GIMAP6, CTSS, UNC13D, HSPB8, ZNF469, SLAMF7, MICAL1, P3H3, APBA2, CTCFL, FCHO1, PLXND1, PELI2, RNASE6, MAP4K1, ID3, ENDOD1, TYROBP, ADAMTS2, DUS4L, ELN, BRME1, MXRA5, FAR1, NCF4, FGD3, TSSK3, RYR1, NRP2, BTK, RASGRP1, GUCY1B1, H2AC17, PODXL, LY6E, ROR2, CAMKK1, PLAT, ITGA4, GGT5, ZNF674, ARHGDIB, BEND6, NBL1, NALCN, CLIC2, METRNL, THBS2, TUBD1, IMPDH1, PALD1, DPYSL3, WAS, ENTPD1, FBXO43, SIGLEC1, PRAM1, WFDC1, PDZD4, HCK, CR1, PLEK, CCR2, ZNF554, C11orf96, MMP23B, ITM2A, CPZ, LEKR1, SYT11, LPAR6, ANXA5, CLEC11A, DCN, DEPDC4, CALHM6, ITGBL1, GYPC, ZNF658, WARS1, MSR1, CCL19, SLX4IP, CCDC73, GAL3ST4, PXDN, MYL9, TRERF1, RIBC1, PI16, TGFB3, PLXDC2, LIMD2, SCRN1, CMKLR1, TM6SF1, BGN, DPEP1
